Paper: PMC3371655
Gene lists read by software from the paper's tables and supplementary files (Rummagene). Names were converted to human gene symbols, whatever the organism studied; row order is not kept.

Column: v1.xml-TABLE_1-MCPHgene
Genes (6): CDK5RAP2, STIL, MCPH1, WDR62, CPAP, ASPM
